Paper: PMC11602718 (part 1 of 4)
Source: Rummagene, which extracts columns of genes from supplementary tables. Genes are given as human symbols even where the study used another organism, and not in the table's order.

Column: 41564_2024_1838_MOESM2_ESM.xlsx-2-Supplementary_Table_2_Differentally_expressed_genes_in_the_blood_of_PASC_donors_compared_to_that_of_Healthy_controls_at_44wpi; 41564_2024_1838_MOESM2_ESM.xlsx-2-Unnamed_7
Genes (2365): H2AC25, MRPL3, DNAJA2, ARL2BP, SLC35F5, CHMP5, METTL14, HSF5, RIPK1, KRABD2, SUPT7L, ZNF302, RPL34, RAB6B, ATF7, AKAP19, RPS15A, PHF21A, ANKFY1, METTL18, PTPN6, EVI5, SP1, TPRN, GNAQ, DNAJB9, SH3KBP1, DCUN1D3, CRISP3, AKR1B1, QTMAN, LSR, TAX1BP1, B2M, RPS2, TRIAP1, CDR2, CLNS1A, ZNF17, SARAF, TBC1D5, ZNF644, TLE5, DAD1, EIF4B, ARB2A, RPL10A, MRPL24, TRIP11, LRRCC1, BZW2, UTP18, UQCRB, ZNF506, TFB2M, AEN, OSTM1, RGS12, RPL37, PLEK, REXO2, ANXA1, KLLN, MS4A6A, POLG, GNL3, ZFHX3, ACAP2, BCL2A1, RHOF, NDUFAB1, ZNF443, LUC7L2, NCAPG, NSD3, PMPCB, CC2D2B, CLIP2, TIGD1, NAP1L3, FKBP15, SLC2A14, GALNT1, TAF9, HSD17B10, UBA7, GK, YLPM1, CRADD, NDUFB4, FDPS, CASP3, TIMM9, ATP5IF1, LGALS12, MAIP1, MRPL20, RPL18A, GPR183, KAT6A, TM9SF3, MRPL13, ARHGAP17, TSSC4, GABPB1, PFDN4, EIF3D, SEC11C, KLHL7, NUP43, SELENOM, BCAS2, IMPA1, UFM1, ASAP2, NUDCD2, P2RX7, GADD45GIP1, WASF3, MTURN, TMEM65, MRPL33, ZNF292, POLE4, GPD2, XRCC2, COX20, DPP7, AKR1C3, NXT1, RSL24D1, PCYOX1L, TMEM33, CCDC152, ABCA10, ATXN7, RPL26, LAMTOR5, TIMM23, HADHA, NKAP, KLHL15, LBH, RBM3, PPP3CA, EMC6, NIPBL, ZNF384, RPS19, TP53RK, ZNF862, USP25, APAF1, SLC39A8, ATP5PF, ZFP37, CHN2, RPL37A, JARID2, UBXN8, MKLN1, PLEKHA3, RPS29, PSMC3IP, LSM1, ARHGEF18, SS18L2, SERPINI1, TMA16, FNDC3B, COX4I1, RPL23A, LSM3, ALG2, STAT2, MMP8, HSPBAP1, ABHD10, SDF2, CORO1C, SNRPG, SURF1, BMI1, S1PR1, XRCC4, TMEM230, RSL1D1, RPS27, FBXL4, RHEB, CALCOCO1, SLX4IP, NR3C1, MITF, ADGRB2, CSF1R, MYL12B, EIF3L, RPUSD4, DDIT3, ERC1, ARNT, TMED4, ZNF468, RPA2, UQCRC2, SUMO2, JRKL, NPM1, XRRA1, ZNF224, COP1, PDE8A, S100A6, MRPL32, BICRA, HERC4, ARID1B, MIA3, ATF4, SP2, DYM, IGBP1, GIMAP5, GBF1, AKAP13, MAFF, SLC44A5, LYST, ELOVL7, SPRED2, RALGAPB, FRY, EIF3G, UQCC2, BMP6, ABRAXAS1, ITSN1, NASP, MKKS, RBBP8, UFL1, SUCLG1, PGAP3, BCL2L11, GEMIN4, SUZ12, SNRPB2, CDC73, H4C6, ZCCHC10, LCAT, UBXN4, GAB1, DACH1, KIF1C, HAUS1, ZNF222, NLE1, CYB561D2, TRAFD1, MRPS7, TRMT1, MLLT10, CHCHD4, IFT57, THAP11, CHD2, ZNF10, ZUP1, SIN3A, MPHOSPH10, SHLD3, CLEC4A, OXSM, CCNK, NBPF10, ETAA1, SFT2D2, NOP16, TMEM9B, XPC, EIF3E, SPOPL, RANBP6, RUBCN, PRSS53, ZNF581, FAM219B, PMF1, GRIPAP1, MTHFD2, TRIM52, SH2D1A, TTC27, BBS9, RPL21, STMN1, DHX8, CEP63, C6orf120, NCOA6, ZNF845, TTC7B, LRRFIP1, BLOC1S4, CPPED1, GIMAP2, PDRG1, ZFP62, CAMP, PET100, PPIF, PIK3C2A, CLPP, QARS1, GSKIP, NF1, PSMD4, UBE2E1, ANKRD17, SETD2, ZSCAN32, LIMS1, CDS2, SECISBP2L, SDK1, SMAD4, MEF2C, ATG2B, ZBTB5, COPS6, MYO9B, CDK2AP1, CHD4, LARP7, RDH14, MAD2L1BP, TRIR, RPL18, GSE1, ZNF432, ZNF273, TUG1, RPL12, LGALS9B, CLIC1, EGF, WIPF1, HLTF, EPS8, UQCRH, TRERF1, EMSY, DNAJC9, WASHC2C, SLAIN1, TXNDC17, MMADHC, WDFY2, MYO18B, KAT2A, MORF4L2, LRPPRC, MTMR4, ZNF254, SCAF4, TARS3, FBXL20, DARS1, TVP23B, RUFY4, SLC24A3, POU5F2, RPS17, RPL32, CACYBP, ZNF37A, ZBTB14, SCCPDH, CNOT7, OPN3, OLA1, RBMX, RRS1, USF3, TENT2, BCOR, DGKK, MFNG, VPS51, MRPS27, MAL, TBCA, PRDX3, IL23A, SAMD9, OTUD5, GCNT1, DPEP3, CDH26, UTP3, UBR3, OGFRL1, KIR2DS4, TTLL5, TXNDC16, C1QBP, RPL13A, NCOR1, ARIH1, ZNF583, C18orf21, UBXN10, RNF217, MUC16, CEBPZ, SSPN, RABEP1, FAT4, ALG13, DRG1, UEVLD, KY, ZNF141, RASSF7, HAUS3, CCDC9B, TMCO1, SLC35B2, IDI1, UMAD1, HSPA14, UBE2D2, RABL2A, DMXL2, EIF3M, CWC15, ARL6IP5, PIK3CG, PSMC6, TMEM131, RCN2, INPP1, MYL9, RPSA, CLCN5, NCBP3, SIRT2, ATRAID, DPH3, GTPBP2, C11orf71, PDE2A, AP5M1, ZNF493, CD3G, PHRF1, TAS2R30, PPA1, RACK1, ESAM, MRPL34, FNTA, XKR6, ATP5PO, LYSMD3, MRPL1, POLR2K, ZNF888, ATP5PD, MTRF1L, CTNND1, ABLIM3, PROSER1, HENMT1, SHLD2, THAP12, NAXE, OR52K2, FMR1, BAIAP2, ARMCX4, CACNB4, COX5A, SACS, C4orf46, H2AC15, COA3, H2BC5, CCT3, DENND1A, CNOT4, DHX15, ZNF30, NDUFA2, APOL2, MGAT4A, KCTD20, PEG10, LYN, RPS8, MRPL41, SSH2, PGRMC1, COX7A2, SLAIN2, RPL14, BUD31, RPS27A, XTBD1, CLASP1, EIF2S3, PRDX5, GFER, KARS1, ROMO1, CHCHD2, FAM177A1, MRPL50, STRN, BTF3L4, REX1BD, WWP2, PDCD5, CAMLG, FAM32A, GRK3, H4C3, YPEL5, TARBP2, CENPQ, ODR4, MAST2, PHF5A, GAS2L1, TRIM35, RPL15, H2AC20, YTHDC2, ZNF708, PSMB7, NHP2, DNAJC19, PPIB, MRPL27, TGIF1, GMNN, CREBBP, BRAP, ZNF146, ZNF830, ATF7IP, MOCS2, OGFOD2, UGP2, TNRC6B, ZNF829, STAT5A, PHF12, TTC32, H2AC11, TAF13, PDCD6, GFI1B, IQGAP2, PEAR1, ZNF91, RAMAC, ZNF501, HDAC10, TAF7, HNRNPA1, GON4L, ELMO1, KMT2C, CCDC88B, MYO5A, SLC4A8, HSP90AB1, ZNF529, KDM4C, PLCB3, DGKG, ELOC, SSBP2, UBAP2L, MIX23, GPR155, SPG11, PIK3IP1, MYOF, SRI, SRRM2, ZNF473, NME1, NUMB, ZCRB1, SHPRH, ANP32E, ZDBF2, ZNF711, MAPK6, TNFRSF8, FANCF, SLC6A12, CARNMT1, PSMA3, LRRFIP2, DCAF7, DOCK8, FAAP100, STON1, IPO5, ZBTB1, KBTBD8, RPS4Y1, VPS39, OXR1, ZNF256, ARHGAP21, EXPH5, PATL1, ZFP82, SMG1, CCDC106, BRD7, RPS9, SCAF8, ZEB2, CREBRF, SLC30A1, ATP5F1C, C1orf115, SLC39A10, CSMD2, TMEM144, HBS1L, TYW2, OR52K1, ANKRD13C, STON2, ZNF248, ZNF721, STT3B, TMSB10, THRAP3, UTRN, PSMB5, NR2C2, MYO15A, ARHGAP6, VAMP2, FADS2, GORAB, SNRNP40, NFRKB, ACOT13, IER3IP1, ZMAT2, NOA1, ICOS, PPP2R2A, EIF2A, SCAF1, LNPEP, MRPL45, RNF6, TOMM70, LTAP1, KLHL9, VEZF1, TIMM8B, ERLEC1, DMAC1, MGAT2, ZNF267, H4C5, SELENOK, EIF2S1, MSRA, SNW1, TRAPPC2L, ZNF484, NDUFS4, TRIM28, KDM1B, RTRAF, NUDT21, TPT1, MPL, SLC25A14, RALY, HPRT1, SCRN1, IFITM1, TSR3, TRAPPC2B, KIF13B, TMEM59, EEF1B2, RWDD1, FOXN3, PRICKLE3, GSK3B, LGALS8, EIF3I, RBM12, AIP, GOLGA2, RPS4X, AGO4, RPS24, ITM2A, MRPS6, JAK1, H4C4, PAXX, ATP6V1G1, FAM114A2, VPS13C, LSM7, COL13A1, ZNF185, TUBB1, SRPRB, NAP1L4, MSH2, P2RY1, ASTE1, ANKRD12, HNRNPUL2, GGACT, RNF2, FABP5, PIBF1, FUS, ZNF780A, INO80D, ZNF813, ALOX12, TFCP2, MRPL58, TRPS1, COL5A1, UBN2, ZC3H13, LCK, NAA16, RPS6, IGSF8, VCL, PALS2, ELMO2, TRIM23, ZNF84, REL, VPS25, CCDC167, TMED9, ZSWIM8, CDIN1, PRKAR1A, KANSL2, SMYD4, SEPTIN4, LRP12, DCTN6, ZNF816, COPA, CD27, DNAJC13, IKBKB, RBM15B, GAK, ARG1, RPL23, CISD1, FBXL14, DGUOK, TMEM42, ATP5MF, KLHL5, PIK3R6, DPYD, DUT, ATP6V0E2, MAP2K5, PIGH, C11orf58, SEC24B, PLD1, PRRC2C, ADRM1, EHBP1L1, CENPU, ZNF420, GDAP2, NIPA1, ZHX2, TRAT1, MRPS10, GZMA, EID1, ZNF879, PSMB4, RBX1, SOD1, SSR3, ZNF184, ZNF850, IRF2, PPP1R8, H4C13, DDX39A, TCF7L2, ZNF28, XRN1, ZNHIT1, MCM9, DENND6B, DYNLT3, TNFAIP8, C1D, C1GALT1, COX7A2L, ZNF208, RPL17, THOC7, HIKESHI, SELENOS, LMBR1, SSB, ATP5MC3, TCF20, GIT2, CETN3, SLC39A14, DICER1, CCNI2, KIR3DL2, ZNF107, AP1AR, PRKCE, CALD1, MTIF3, SEM1, NAP1L1, WDR76, KCND1, RNF111, HNRNPU, ANKRD54, ATP23, ATP5F1A, NDUFAF2, CAPZA2, HOOK1, MRPL2, GPR21, DCTN4, CYCS, CREB1, C1orf198, NECAP1, FAR2, RCOR1, SSR2, HIRA, SH3RF1, POMP, CCDC137, KRCC1, RAD51B, RTN1, RPS18, SLC60A2, NUCB2, RPP38, ZNFX1, DVL3, ANAPC13, DCPH1, H2AC8, TENT4B, SNN, PHKB, PPIG, COPS8, RPS5, IFI16, CLCN3, ZNF594, CFL2, ZNF527, HSF2, KRR1, SLC25A5, GTF3C6, ILK, FOXJ3, RBAK, RPS19BP1, RPS27L, EBAG9, ZNF524, EME2, PPIL1, EPPK1, RNF141, LATS1, IMMP2L, RPL26L1, NCOA1, PSMA4, THAP3, EIF4A2, AIF1, PALS1, PDE9A, RHOA, DNAJA1, DDIT4, SLC71A1, SPAG7, SUMO4, ITPR2, HSPA8, CIAO2A, SMPD3, AK6, ZNF649, TP53BP1, ZNF616, RARS1, TMEM138, MOK, PRKAR2B, PTGS1, METAP2, TOMM22, PDK3, FRG1, RPS14, TRIM21, SYNE2, PDHB, DDX60L, HDDC2, ZNF226, PPP1R18, SLC35E3, KMT2E, RPLP1, CMTM2, SLU7, TMEM123, RGCC, SLC35B3, DZIP3, PGBD4, RBM19, CAMTA1, POT1, SUB1, RC3H2, BIRC6, TMEM222, MTERF3, ZSCAN12, RPLP2, RSPH3, DENR, LIG4, ZNF615, SAMSN1, BABAM2, HERC1, RPL39, HDDC3, CHCHD5, BRIX1, RNF185, ZNF92, RPL24, MCTS1, GOLIM4, RPL5, RPL27A, TEX264, SSR1, RNF25, CCNB1IP1, NOP53, ZNF354B, EIF5, SNX27, STK4, RICTOR, SAP130, SYF2, ZNF605, IPO8, ZNF570, SEC11A, PHF8, PPFIA1, KDM6A, RTCB, RNF113A, HGS, CHI3L2, GNPTG, MORC3, COPS4, BCLAF3, RPL19, ZNF791, DCTPP1, RPL35, DPM1, LGALS1, DRC4, RHOBTB1, CKAP2, ARID2, RECQL, TAP2, PRDX4, NIN, CTSG, ARGLU1, CCR3, UQCRQ, ATF1, ZNF350, PAIP2, MARS2, PAPSS1, IFT74, NDUFA5, PRIM1, CRTAM, FBXO31, MAGOH, HNRNPUL1, FCF1, CSKMT, EXOC3, TLE3, ANKRD44, KCNAB3, KGD4, SRFBP1, PRKACB, MYNN, PPM1M, ADH5, RALA, NDUFA1, ZFAND1, CARS1, TRIM33, SYS1, PPWD1, SSR4, GNAZ, NAA15, SP100, TSC2, NDUFAF8, MED13, TMED2, EIF4E3, SIPA1L1, ETV6, CCNG1, CREBL2, CHCHD1, ATR, REEP5, VTI1A, HNMT, NAA38, SLC30A6, VIL1, IFT54, ARHGEF28, PELI2, GCHFR, PRELID3B, RPH3A, MOAP1, ZNF253, ZNF568, RPL22, PCYT1B, LSM5, TBC1D1, MFSD6L, VAMP8, P2RY11, ANKHD1, MRPL40, HMGA1, TENT5A, MYL12A, COXFA4, AFF1, ZNF207, ZNF654, GPR18, ESF1, ZNF239, CENPN, SLC25A6, FYB1, PPIL3, ZNF121, EPM2A, TMEM243, S100A8, WWOX, COMMD6, UGCG, PIN4, CDK5R1, PARP4, SIT1, LAPTM4A, TCEAL8, OSTC, FGFR1OP2, MED14, RAB5C, QSER1, TRIM4, BZW1, ACADM, ZNF232, MBP, GNL2, ZBED8L, NXT2, GIN1, TRMT10C, SYNJ1, MRPL17, TIAM2, COPB1, GIMAP7, KTN1, GPATCH11, FDX1, ATP5ME, GSTO1, SMIM30, MTRES1, NPIPB11, DTX3L, ZC3H18, GTF2F2, HSPA1A, TRUB1, UXT, TMEM50B, RLIG1, SREK1, ILF2, TOP1MT, PIK3AP1, SCP2, CNOT1, AP1G1, SELENOT, BNIP3, SUSD3, SLC12A4, NARS1, PAK1IP1, IRAK1BP1, RPS23, RPRD1B, PSMD14, ZNF517, RABGAP1L, LDHA, PACSIN2, RPL30, PAK2, HAT1, HNRNPK, ZNF671, CHML, RPS6KA5, TP53INP2, PIK3CB, MBIP, POLR2F, CEP350, AOPEP, IL3RA, TYW3, ZNF287, WDR37, CEP20, PRRC1, ZMIZ1, ERP29, CWF19L2, DOCK2, SF3A1, TAOK3, PRDX1, LEPROTL1, SIVA1, ZNF624, POP5, SRP72, INTS5, MED21, BCAS3, FKBP4, DBI, EIF2B3, POLR1E, EP400, PSIP1, TRPV3, KLRB1, ZNF614, THUMPD1, ARF3, TRIO, WIPF2, TDRD9, MMP28, LCOR, CRTAP, SRRM1, SMIM20, NUP88, ZNF880, DCUN1D4, MRPS21, ALKBH1, NLN, CCDC85B, SRGN, ZFP3, POU2F1, AP3B1, RPA3, SENP2, ZNF776, FNBP1L, MCTP2, FBL, RHOH, RPL36AL, GNE, PRPF38B, ATP10D, WDR53, GRPEL2, ULK4, SLX4, SEC61A2, STK24, ZNF737, EP300, PXYLP1, DDX1, DDX46, SPIDR, S100A9, TMA7, PIP4K2C, BDH1, DGKQ, SAXO4, AMIGO2, GNB1, ZNF808, NSMCE3, RERE, ZNF138, SCN1B, RAC1, CNOT3, COPS3, ZNF79, EIF3F, BRWD3, MAFB, SPARC, TOMM7, AGFG1, KRABD5, FAM169A, ZNF428, SPTSSA, SNX4, ZNF678, SMG7, RPLP0, OXLD1, MYO7A, H4C8, HMGB1, GATAD2B, LRRN3, MZT1, ATG5, FAM174C, TNKS, GLB1, ARPC5L, MINAR1, SECISBP2, TMEM126B, SPCS1, MMD, SLC25A24, NFAT5, NMRK1, PTMA, PRMT1, PNPLA8, ORC3, MAP1A, INPP5B, DPY30, CFAP97, CIAO2B, USP24, RPL4, PCSK6, COX7C, SRSF4, RYR1, PHC3, EI24, MKRN3, SFR1, HDGFL2, ARV1, IFT20, H4C9, ZNF652, CDC5L, H2AZ1, RAB37, NFYB, MICB, TRIM38, ZNF555, SGK3, SNRPD2, NDUFAF4, SVIP, TPM4, ZNF836, SRP14, ATP5MJ, NIPSNAP3A, NOB1, RPS21, GLCCI1, SYNE1, F13A1, OCIAD2, PSMA7, ZNF639, CIAPIN1, RPL31, EPG5, DEK, RBPJ, CAMK1D, CCDC25, CDK4, MTLN, SIK3, ATAD1, LYRM2, BRK1, SMYD2, MEAK7, BICRAL, NDUFB5, TUBG2, MTPN, ZNF136, ABHD13, DNAH10, CXCR4, TMED10, EPRS1, IL33R, ANKRD26, ZFP91, UBE4B, LMNA, FASTKD4, RIDA, ZNF382, TIGD7, ITGB3, MANBA, UQCC3, MYCBP2, HDAC8, RCOR3, OLR1, MRPL22, SNRPD1, NDUFB2, GNB4, RPS15, DPY19L1, PBX2, KBTBD6, SLC38A1, EEF1E1, PYURF, BAZ2B, AVL9, WDR62, MYO15B, NIFK, PRSS33, C1orf52, NUDT15, AGO1, ACTR5, PAF1, BEX4, RBPMS2, MLH3, RPS13, GCOM1, ATF2, ABRACL, GPR65, TM2D2, PSMC2, MRPS23, UBE2N, FAM216A, MAML3, RSRC2, DIAPH1, CNOT2, HNRNPC, CHFR, HNRNPA0, P2RY8, SEL1L, PDLIM5, NDUFA8, SEZ6L, APEX1, HS3ST3B1, H3C13, KDM3B, ZNF680, FMNL2, NUB1, CYREN, CDC26, GPR52, ARL15, ZHX1, COMMD8, TBC1D22A, ZNF221, MFAP3L, UQCRFS1, CTIF, TSC22D1, SH3TC2, GTPBP8, ZNF510, DMTF1, RPS3, ERGIC2, ZNF124, CDC37L1, ARSB, TSPAN31, CEBPG, CSE1L, LCP2, GUCY1A1, SUPT6H, ATG13, ZNF227, EXOSC2, RAB31, ZNF354C, GRAMD1B, EPM2AIP1, CERK, PRPS1, ZNF181, EPAS1, HMGN4, SMARCC2, LPAR6, PARK7, RPS16, RPL6, NDUFB3, TMEM60, RPS25, FTO, MRPS18A, ZBTB20, UFC1, RPL10, FKBP3, PDS5B, PDE3A, PAPSS2, ITPR1, VRK1, BOD1, CKB, USP9X, ZMAT3, KIAA1586, WDR74, MSS51, MRPL18, RIOK2, DNPH1, WDR49, AGO3, SMC2, RAB1B, PLXNB1, PEX2, ASF1A, CLU, ETFA, BPI, MIS12, HOXB3, BLTP1, SF3B4, ZNF460, YWHAB, SET, FIGNL1, TBL1XR1, SLIRP, MPG, ZNF22, LTF, PAN3, TMEM259, SESTD1, SRPK2, ZNF546, GLRX, SDF2L1, NDUFS5, USP1, ZKSCAN4, UBE2L6, ANAPC16, TUBGCP3, TMOD3, HSPH1, R3HCC1, ALKBH3, ZNHIT3, TBC1D30, GTF3A, ZNF430, ATP7A, XIAP, NUDT16L1, SYNGR2, SEPHS1, PPP4R2, OBI1, ZBED11, MYL6, VPS13D, HAX1, SGO2, RETREG1, SDC2, MRFAP1L1, FNIP2, BDH2, NCBP2, ZNF322, NRGN, ATP5PB, MBD5, PUF60, DCAF13, GRHL1, AP3S1, NDUFB11, HIGD1A, CCT2, PSMB1, LRATD2, FHL3, WDR27, FUNDC2, PLRG1, MSANTD4, USP34, CD48, TRIM66, PPIA, SLC25A23, CSNK1G3, APRT, NFIA, DAB2, MAGOHB, CCT4, SRSF2, POLR2D, CACNA1A, SFT2D3, ZNF559, ATP5MK, ELF4, RPUSD2, SNRPE, RP9, DNM1, CCDC126, COPS2, ZNG1F, GSPT2, RPF1, XPR1, MRPS22, SUMO1, DMXL1, SPATA6, FNDC3A, ALKBH7, MRPS28, PCMT1, GPATCH8, PDIK1L, BRD10, DUSP6, CA13, BTF3, WDR89, GOLGA4, BTBD6, TMEM126A, UBE2V2, RPL3, VTA1, RAB14, ERH, CCDC18, PDE5A, IQGAP1, MRTO4, MRFAP1L2, PAIP1, ANXA5, CD2, SBF2, SNAPC5, SMCHD1, OTUD4, SETD5, STX12, FAU, PFDN5, DNM3, XRCC5, CLEC2B, ANO5, SNU13, BACH1, ATP2B1, SF3B5, UVRAG, ZFP1, RPS7, GPCPD1, PPCS, TAF9B, TBCB, SAYSD1, CTBP2, S100A12, ABT1, PMAIP1, PIN1, MBTD1, SELENOF, PIGK, COX6C, NDFIP1, TRAPPC9, STK36, UFSP2, ZNF391, MZT2A, RABGAP1, IL15, HMGN3, SPOCD1, ATP6V0E1, BEX2, DUSP12, ZNF766, CMTM5, ZFAND2B, UMPS, BFAR, SMIM26, SUCLA2, RPS20, PHACTR2, RPS3A, LAMTOR3, EEF2, WDPCP, SLFN12, CUTC, DYNLT2, EIF4G3, UQCC6, PFDN2, RPS12, TBX19, MCEMP1, HCCS, NSA2, USP16, DISC1, ATP5F1E, ZNF780B, PCNP, PEX13, ATP5MG, CDC40, WASHC5, PPP1R2, C12orf57, ANXA2R, PACS1, ZNF470, ZNF140, BCL2L2, FANCA, H4C2, UBA1, ABAT, RAPGEF1, OCIAD1, MRPS16, TXNL4B, ZNF622, NHERF1, VDAC3, STAU2, INTS6, NDUFA6, MED12L, NOC3L, CDK13, FMNL1, ARCN1, NDUFB7, PTBP3, HOOK3, SEC24D, MINPP1, TLE4, SRSF3, NOP58, POLR3F, CBX3, ANKZF1, ZNF571, TXNDC9, ANAPC15, NCOA3, TOMM20, IQCE, DGCR6L, ZNF230, NKAPD1, NCBP2AS2, CDKN2AIP, PRPF38A, NKTR, UBXN7, AVPR1A, SAR1B, ARPC3, TREML1, ACTMAP, GPBP1, ITGB5, MGST3, ZNF823, ZNF525, ASNSD1, PDLIM1, CCDC59, RAB27B, ABCE1, SRC, ZNF790, ZNF44, CSTA, NUBP2, RNF139, NDUFB9, TXLNB, ARHGAP26, ARSD, NSL1, CD164, CHCHD7, RBIS, GLRX3, FLI1, TRMT44, SRP9, MED7, CSK, SLC35A1, ZNF761, ZNF383, GMFG, TIMM17A, RPL13, HMGB2, EIF2S2, POLR2A, NFU1, ITGB3BP, HNRNPA1L3, CTNS, FBXO4, SLC29A1, IL10RB, BRAF, MED13L, HSBP1, ERMN, DDX50, MRPL47, TMCC1, PDGFA, R3HDM2, COX10, CPQ, HERC2, MSN, LPP, UBE2Q2, RUNX1, KCNMB1, CASP6, PPP1R14B, MIS18A, ZNF426, NCOA2, MBNL1, FBXL13, DNAJC21, PSMC3, HNRNPH2, SDC3, CKS1B, ZNF569, STX6, NAA35, STARD3NL, CDK5RAP3, SRBD1, SEPTIN1, TTC17, PRR13, RPS6KA3, CRBN, ITFG1, ACTR10, NBPF14, PWP1, MRPL43, BMP2K, ZNF180, MEA1, TSSK6, ALPK1, CCT6A, AZI2, ATP6V1A, EIF4EBP2, ZNF12, DIAPH2, GLO1, COQ5, SERINC1, TMEM70, BLOC1S2, METTL25, DIP2B, RYBP, CMPK1, FBXO5, NOSIP, CCDC170, RPL35A, HSPD1, FAM120B, KYNU, NIP7, TOX4, RPL29, BCCIP, OAT, ZBTB35, MIER3, PRNP, MAP3K1, COX6A1, RRAGA, RPF2, ATAD2B, HGSNAT, CWC22, REV3L, L3MBTL4, TMEM128, DNTTIP2, B3GALT4, EID2, CD3E, ZNF189, BATF, IFNGR1, ZNF441, RPS10, DNAJC15, ZRANB2, ING4, SELENOW, NME3, LIN9, POLR3GL, ACTR6, LDLRAD3, CLK1, CD52, ATXN7L3B, SNX6, COMMD3, IKZF2, TMEM11, ARID1A, MRPS18C, ATXN2, ARHGEF6, MICU2, TRAPPC4, MRPL11, PPIL4, MANF, FBXO22, ZNF558, VPS13B, RPL7A, LILRA1, CCDC71, TTC33, HELZ, MGLL, ZNF197, BRD3, IGHMBP2, CD69, ZNF260, LRRK2, ATP5MC1, C19orf53, MAP2K6, SCOC, RPL9, NOL7, MZT2B, PHF2, CPNE2, ACTN4, ZNF703, GTF3C3, SRSF8, RPL7, ADAP2, GEMIN6, ANKRD11, ZNF485, MRPS14, DALRD3, CSTF2T, NDUFS3, SMARCA5, SMIM15, PPP1R35, STAM, CEACAM8, SCYL2, UBR4, APH1A, CHSY1, SMYD3, PSMD10, YTHDF2, POLR2H, SMIM10L1, LARP4B, PTRHD1, BIRC3, MTREX, PHB2, LGALSL, UBR2, FSAF1, PHB1, PTTG2, CTDSPL, CAPZA1, ATP6V1E1, CHD7, SYDE2, ZNF563, WTAP, PROSER2, MRPL14, HDAC5, ZBTB6, PUM3, XPNPEP1, HSP90AA1, ZNF765, ATXN10, MON2, ARL6, RBMX2, EMG1, C1GALT1C1, RPL27, CCT8, WBP4, DAP3, THAP7, STEEP1, RIOX1, DPH5, VPS41, SLC15A2, SPOCK2, WDR33, TATDN1, COPS9, SP110, TRMT112, RPL8, HINT1, NPM3, EIF1AX, RAPGEF2, SMC6, NGDN, UQCR11, CACNG8, DECR1, DSEL, PDCL3, PIKFYVE, AHCTF1, GP1BA, LRRC27, XPA, PRAG1, FXR1, PNMA1, CSNK2B, TADA1, C3orf18, CD3D, SIKE1, SRGAP2, CUTA, MAPK1IP1L, MRPL51, TRMT5, NACA, ZFP30, MYLK, C3, THYN1, YEATS4, ENY2, MRPS33, PLAGL2, NEDD9, HERC3, ORMDL2, ZNF675, UQCR10, TXN, BAG2, NAT1, INSIG2, ARHGAP18, TET2, RBP7, UBR5, ZC3H8, ZNF799, NEIL3, THAP1, THAP9, RNF7, TACC1, EEF1D, RPL28, H1-3, BAZ2A, HSPA13, LYSET, MAD2L2, MPIG6B, CDK19, TFPI, ZBED5, VPS8, STAM2, RPL22L1, CALM2, EFCAB11, KIF20B, POLR1F, SF3B2, PDCD10, THG1L, NUP153, TPMT, ACOX3, PHAX, ESCO1, SETMAR, TRAPPC6A, NT5C2, JPT2, TAF4, TIGD2, TSN, ANKRD49, H2AC21, IGF2BP3, NDUFB1, SUMF1, NAA20, EPB41L5, ATP6V1D, UBL5, FRMD3, RIC1, ASXL2, PRDM10, CNBP, POLE3, FIG4, TOB1, GOLGA1, MYC, CNIH1, SLC75A1, RTL5, LANCL3, MRPL15, UBA2, MRPL36, CMIP, ZNF277, ZNF611, ERGIC3, ICA1, ACAT1, BORCS7, MAGEH1, CMTR2, NCOR2, DZANK1, ARAP1, AIMP1, TMEM106C, EIF3K, GIGYF2, SLC25A13, IL1R1, RAN, HYLS1, POU2F2, HSPE1, GFM2, CD5, VBP1, WDR43, TIMCC, ZC3H15, RANBP1, ZNF407, TMX1, ATXN1, CASP8AP2, LRRC57, EXOSC7, SNAPIN, NMD3, PCED1A, ARHGAP5, ZNF32, SF3B6, SMPD2, ASAP1, RLF, TCEAL4, UBIAD1, MEMO1, RPL41, GON7, CARD16, C1orf122, FUNDC1, MRM3, LIMA1, CCNY, TNFSF4, EIF2D, UBE2V1, NXPE3, SON, IREB2, STMN3, CYC1, BNIP1, SNX13, STK3, ZNF268, LSM8, CLTC, COX7B, EEF1A1, SSNA1, TAOK1, DNAJC8, SNAP23, GP6, EIF3H, ZCCHC3, MAX, ZNF235, GTF2H5, H1-2, DDX3Y, NUDCD1, PNRC2, HNRNPD, ACTR1B, OTUD6B, FRYL, RAPH1, COX5B, RPS11, RPL11, EMC4, ZNF480, CTSH, RNF38, ZNF567, SCLT1, STK16, C8orf33, ZNF557, MDH1, LDHB, MTX2, PSMG1, AQP3, SNRPF, CDKN1A, USP42, PSD3, RAD51C, FBXO28, ZNF175, GINM1, ABTB2, THNSL1, SMARCA2, GUCY1B1, SBDS, GNPDA2, RPAP2, EXOSC3, MCEE, RHOQ, SEC16A, POLRMT, AFF4, RUNX2, RPL38, NIPSNAP2, CENPE, ATAD5, ENOPH1, SF1, ANKRD13A, JAKMIP3, TWF1, SELP, SDHAF1, CEP170, RPL36, RBM48, NIBAN1, MRPL48, TMSB4X, GTF2A1, H4C16, EIF1AY, CEP57, SERP1, MRPL57, SCYL1, GTF2B, RBM12B, ZNF439, SMC3, TRAPPC10, PFDN6, ANO6, CTTN, RNMT, SH3BGRL2, MTMR12, ZNG1C, ZNF14, EVI2A, ANKRD31
